Source: Rummagene, which extracts columns of genes from supplementary tables. Genes are given as human symbols even where the study used another organism, and not in the table's order.

Genes (378): ABCB9 ABCG1 ABHD11 ABHD12 ACAD8 ACKR5 ACTR6 ADAM15 ADIG ADRA2C AFTPH AGFG1 AGPAT2 AGR2 AIF1L AJAP1 AK4 AKAP12 AKR1B1 ANK1 ANKRD27 ANXA1 APBB2 ASAP3 ASB8 ASB9 ASIP ASPHD2 ATF1 ATP11B ATXN1L AUTS2 AVPR1B AZGP1 B4GALT1 BCAP31 BCAS4 BCAT2 BCL3 BICD2 BKGD BLNK BNC1 BPIFB2 BTN3A3 BUB1 C16orf86 C19orf33 C1QTNF3 C22orf42 C4orf51 C9orf72 CAMKK2 CAMP CAP1 CBX4 CBY3 CCDC102B CCDC149 CCDC17 CCDC177 CCKBR CCNB1IP1 CCR1 CCR7 CDK14 CDK2AP1 CDK2AP2 CDSN CFAP210 CFAP45 CHCHD5 CHST12 CLDN5 CLDN8 CNNM1 CNOT12 COX7A2 CPSF7 CR1L CREB3L2 CREG1 CSK CXCL6 CYB561D1 CYB5A CYB5R3 CYP4B1 CYP4F8 CYTH4 DAP DCLRE1B DCST1 DDAH1 DNAH12 DOCK9 DPY19L3 DSC1 DUOX1 DUS1L DYNLL2 DYRK1B EBF2 EDN3 EFCAB12 EGLN3 EIF4E ELP4 EML4 EPHX1 EVA1C FAAP24 FAM107A FAM178B FAM89A FANCF FBXO32 FCRLB FERMT2 FITM2 FKBP5 FPR3 FXN FYRD1 GADD45G GAS2L1 GATD3 GBF1 GIMAP5 GIPC1 GLRX2 GNAL GNAT1 GNE GP6 GPCPD1 GPIHBP1 GPR65 GTF2I H2AJ HABP2 HAUS3 HIF3A HOOK1 HOPX HRH3 HSPG2 HTR3C HYPK IFI35 IFRD1 IFT81 IGSF9 IKBKE IKZF1 IL15RA IL20RA IL6R IRF2 ISCU ITGB1 ITGB3 ITGB8 JMJD8 JPH4 KCNN2 KCNQ3 KCNS3 KCTD1 KLHL2 KLK2 KMT5A KRT28 KRT8 KRTAP10-1 KRTAP9-6 LDLRAD3 LEFTY1 LEP LGALS3 LGI4 LGR5 LIPT1 LMBR1 LOXHD1 LRP1 LRRK1 LY75-CD302 LYN LYRM7 MAL2 MAMDC2 MAPK10 MBP MCM5 MESP2 METRNL MFSD2B MICAL2 MICB MIDEAS MIGA2 MKRN1 MKS1 MMP28 MPZL2 MRGPRD MRPS23 MTHFR MTMR9 MYH9 MYLK NAAA NARF NDFIP2 NEBL NEK10 NEK6 NHSL3 NIBAN2 NOS1AP NPR2 NTNG2 NUDT16 NUP210 OMA1 OR52K1 OTOR OVGP1 PAH PAXX PCNX2 PDE6A PF4 PGAP6 PGC PGM3 PHACTR4 PHC2 PHF1 PICALM PITPNA PLCB4 PLEKHO2 PLIN2 PLK2 POLDIP3 POLR2M POMK PPARGC1B PPOX PPP1R21 PPP2R2C PRH1 PRKAG2 PRKCD PRLR PROP1 PRPSAP1 PRR21 PTPN3 PTPN5 QTGAL RAD52 RAET1E RAPGEF1 RAPGEF3 RASSF4 RERE RFK RGS3 RGS7BP RHOBTB3 RIN2 RNASE12 RND1 RPIA RPS19BP1 RXFP4 RYBP RYR3 S100P SAR1A SAXO2 SAXO6 SCGN SCOC SCYL1 SEMA4B SESN1 SFXN5 SHISA3 SHROOM1 SIDT2 SLAIN1 SLC27A6 SLC34A1 SLC37A2 SLC7A8 SMAD5 SNTG2 SPATA32 SPG21 SPON2 SPOP SRD5A1 ST6GAL1 ST6GALNAC1 STEAP4 STRN STX6 SYPL1 TAFA4 TBC1D20 TBC1D9B TCHHL1 TESC TGM7 THBS1 THRAP3 THUMPD1 TMCO4 TMEM100 TMEM121B TMEM125 TMEM204 TMEM217 TMEM235 TMPRSS4 TNFAIP8 TNFRSF9 TNP1 TNRC6B TP53INP1 TPM1 TPM4 TPRKB TRAFD1 TRIM52 TRIM59 TRIT1 TRPV5 TSPYL5 TSSK1B TTLL1 TTLL11 TTLL6 TUT1 TXNRD3 UBE2F UBE4A USP54 UTP14C UTP3 VGLL4 VPS26B VPS37B WASF2 WASHC3 WBP1L WDR26 WFDC12 XYLT2 YES1 ZBTB3 ZC2HC1C ZC3HAV1 ZDHHC21 ZNF18 ZNF211 ZNF410 ZNF527 ZNF563 ZNF579 ZNF589 ZNF696 ZNF768 ZNF875
Column: NIHMS667786-supplement-1.xlsx-Sheet1-Supplementary_Table_2_Genes_closest_to_AR_induced_ASH2L_peaks
Caption: used a different AR antibody; in both instances, MLL complex proteins co-immunoprecipitated with AR (**Supplementary Fig. 1a,b**)

Genes (27): ADARB2 AZGP1 CDC14C CDYL2 DNAJB9 ELL2 ERRFI1 FRK FYRD1 HS3ST4 HSD17B2 IGF1R KCNMA1 LDLRAD4 MLPH MPC2 MTMR9 NEBL ORM1 ORM2 PPP2CB RHOU SCRG1 SHROOM3 SLC16A6 SNTG2 STEAP4
Column: NIHMS667786-supplement-2.pdf-2-FKBP5

Paper: PMC4390530
